Paper: PMC12855322
Source: Rummagene, which extracts columns of genes from supplementary tables. Genes are given as human symbols even where the study used another organism, and not in the table's order.

Column: 277_2026_6821_MOESM1_ESM.docx-0-ARID1A
Genes (21): BCL6 CBL CD58 CTNNB1 EPHA7 GNAI2 H1-2 INPP5D KIT KMT2C MFHAS1 MLH1 NF1 PAX5 PPM1D PRDM1 SETD2 SPEN STAT3 TNFAIP3 VMA21
